Source: Rummagene, which extracts columns of genes from supplementary tables. Genes are given as human symbols even where the study used another organism, and not in the table's order.

Genes (2043): ABCA2 ABCA7 ABCC3 ABCC4 ABCC5 ABHD2 ABL1 ABLIM1 ABLIM3 ABRAXAS1 ABTB3 ACACA ACAD11 ACAP1 ACER3 ACIN1 ACOT9 ACOX1 ACSL3 ACSS1 ACTR1B ACTR2 ACTRT1 ACVR1 ACVR1B ADAM15 ADAM19 ADAP1 ADARB1 ADCK1 ADHFE1 ADIPOR1 ADNP ADNP2 ADORA3 ADRA2C AEBP2 AFAP1 AFMID AGAP4 AGAP6 AGMAT AGO2 AHCTF1 AHCY AHNAK AHR AHSA1 AIF1 AIM2 AIRE AKAP13 AKAP17A AKAP7 AKIRIN1 AKR1A1 AKR1D1 ALAS2 ALDH16A1 ALDH5A1 ALG10B ALOX12 ALPK1 ALPP ALYREF AMD1 AMFR AMN1 AMY2A AMZ2 ANAPC4 ANGEL2 ANGPT1 ANKAR ANKDD1A ANKFY1 ANKH ANKHD1 ANKMY1 ANKRA2 ANKRD13D ANKRD17 ANKRD30B ANKRD33 ANKRD36 ANKRD36B ANKRD49 ANKRD9 ANO6 ANP32B ANPEP ANTKMT ANTXR2 ANXA11 ANXA2 AP1G1 AP1M1 AP2S1 AP3B1 AP3M2 AP3S1 AP4B1 AP5Z1 APOBEC3F APOL2 APOL3 APP APPL2 APRT AQP12B AQR ARF1 ARF4 ARFGAP1 ARGLU1 ARHGAP15 ARHGAP21 ARHGAP24 ARHGAP25 ARHGAP26 ARHGAP27 ARHGAP30 ARHGAP4 ARHGAP9 ARHGEF1 ARHGEF18 ARID1A ARID2 ARID4A ARID4B ARID5B ARIH1 ARK2C ARL16 ARL17A ARL2 ARL2BP ARL4A ARL5A ARL6IP6 ARMC8 ARMCX3 ARRDC3 ARRDC5 ARSD ASAP1 ASAP2 ASB1 ASB3 ASB6 ASB8 ASCC2 ASNS ASPSCR1 ATF1 ATF7IP2 ATG10 ATG12 ATG16L1 ATG4D ATL1 ATMIN ATP2B4 ATP5F1D ATP5F1E ATP5MC1 ATP5MF ATP5PD ATP6AP2 ATP6V0A2 ATP6V0C ATP6V0E1 ATP6V1A ATP6V1E1 ATP9A ATXN2 AUTS2 AVIL AZIN1 B3GALT4 B3GALT6 BACH2 BAG3 BAG6 BAK1 BAZ2B BCL11A BCL11B BCL2 BCL2L1 BCL2L13 BCL6 BCOR BCR BDNF BDP1 BEGAIN BEX3 BEX4 BFAR BHLHE40 BICRAL BIN3 BIRC2 BIRC3 BLOC1S6 BLVRA BLZF1 BMF BMP2K BMP6 BMS1 BNIP3L BPGM BRD10 BRD8 BRD9 BSCL2 BST1 BTAF1 BTBD10 BTBD6 BTF3 BTN3A1 BUB3 BUD23 C2CD2 CA1 CA2 CA4 CAB39 CABIN1 CABP5 CALD1 CALML4 CALN1 CAMK1G CAMP CANX CAPN15 CAPN3 CAPN7 CAPRIN1 CAPRIN2 CAPS CAPZA2 CARD8 CARS2 CASP2 CASP8 CAST CAT CATSPER2 CAVIN2 CBL CBLL1 CBX6 CBX7 CCBE1 CCDC117 CCDC125 CCDC14 CCDC15 CCDC47 CCDC88B CCDC88C CCM2 CCND2 CCNG2 CCNI CCNT2 CCR2 CCR7 CCT7 CCT8 CD163 CD2 CD247 CD27 CD300A CD36 CD4 CD44 CD68 CD7 CD74 CD79A CD84 CD86 CD8A CD93 CDAN1 CDC14A CDC14B CDC25B CDC26 CDC42 CDC42BPA CDC42EP4 CDC42SE1 CDC42SE2 CDK10 CDK2AP1 CDK5RAP1 CDK5RAP3 CDK6 CDKN1B CDKN2D CDRT4 CDV3 CELF2 CEMIP2 CENATAC CEP350 CERS5 CERT1 CES2 CETN2 CFAP74 CFLAR CHAMP1 CHCHD5 CHD9 CHFR CHI3L2 CHIC2 CHKB CHMP1A CHMP2B CHMP4B CHPT1 CHRNA5 CHST12 CIAO1 CITED2 CKAP5 CLASP2 CLASRP CLCC1 CLDN15 CLDND2 CLEC12A CLEC16A CLEC1B CLEC2D CLIC4 CLINT1 CLK2 CLK4 CLSTN1 CMPK1 CMTM2 CMTM3 CMTM7 CNBP CNOT10 CNOT8 COL8A2 COLGALT1 COLQ COMT COPB2 COPS3 COQ10B CORO7 COX15 COX19 COX20 CPD CPEB4 CPNE3 CPOX CPSF1 CPSF2 CPT1B CR1 CRCP CREB1 CREB3L2 CREB5 CREBBP CREBZF CRISPLD2 CRKL CRLF2 CRLF3 CRYGS CRYZL1 CSDE1 CSF2RA CSF3R CSNK1A1 CSNK1E CSNK1G2 CTBP2 CTBS CTDSPL CTNNA1 CTNNAL1 CTPS2 CTSA CTSF CTTN CUEDC1 CUL4A CUL9 CUTA CWF19L1 CX3CR1 CXCL14 CXCL5 CXCR4 CYB561D1 CYB561D2 CYB5R3 CYC1 CYFIP2 CYLD CYP2R1 CYTH1 CYTH2 CYTH4 CYTIP D2HGDH DAB2 DAD1 DAP DAPK2 DAPP1 DAXX DCAF12 DCAF15 DCAF6 DCAF7 DCK DCLRE1C DDB1 DDHD2 DDI2 DDRGK1 DDT DDX10 DDX17 DDX19B DDX39A DDX47 DDX51 DDX56 DDX60 DEDD DEF6 DEF8 DEFA1B DELE1 DENND1A DENND3 DENND4B DENND6B DENR DFFB DGAT1 DGKA DGKD DGKQ DHX16 DHX34 DHX40 DIAPH2 DIDO1 DIP2B DMAC2L DMAP1 DMC1 DMWD DNA2 DNAH1 DNAJA3 DNAJB6 DNAJC13 DNAJC30 DNAJC7 DNASE2 DNM3 DOCK10 DOCK11 DOCK2 DOK2 DOP1B DPM2 DPP7 DPP9 DPY19L1 DPYSL5 DR1 DRAP1 DRG2 DSC2 DSCAM DTWD2 DUS1L DUSP18 DUSP19 DUSP8 DYNC1H1 DYNC1LI2 DYNLRB1 DYRK1A DYRK2 E2F2 E2F3 EAF1 ECHDC2 EDF1 EEIG1 EGLN2 EHBP1 EHBP1L1 EHMT1 EID2B EIF1 EIF1B EIF2AK1 EIF2AK4 EIF3A EIF4E3 EIF4G2 EIF5 EIF5B ELAPOR1 ELF2 EMC3 EMILIN2 EML4 ENDOD1 ENO2 ENO3 ENSA ENTPD6 ENTR1 EP300 EP400 EPB41 EPB41L3 EPG5 EPHX2 EPM2AIP1 ERAP2 ERBIN ERCC3 ERGIC1 ERICH1 ERMAP ERP27 ERP44 ESAM ETS1 ETV2 ETV3 EVI5 EWSR1 EXO5 EXOC1 EXOC4 EXOSC1 EXOSC2 F13A1 F2R F2RL1 F5 FAF2 FAM111A FAM131A FAM13B FAM156A FAM156B FAM20B FAM32A FAM3A FAM76B FAM89A FAM8A1 FANCE FAR1 FARSB FASTK FASTKD4 FASTKD5 FAU FBLN1 FBXL15 FBXL5 FBXL6 FBXO11 FBXO33 FBXO34 FBXO7 FBXO9 FBXW11 FCAR FCF1 FCGR3A FCMR FCRL2 FCRL3 FCSK FECH FHIP1B FHL1 FHOD1 FKBP14 FKTN FLAD1 FLNA FLNB FMC1 FNBP4 FOXJ2 FOXK1 FOXO3 FOXO3B FOXP1 FRAT1 FSTL1 FUBP1 FUBP3 FYB1 FYN FZD7 G3BP2 G6PC1 GABARAPL2 GABBR1 GABPB2 GADD45A GALC GALK2 GALNT10 GALNT3 GALNT4 GANAB GATA3 GATD1 GDE1 GDPD1 GDPD3 GET1 GFI1B GGA3 GHDC GIMAP5 GIMAP8 GJC1 GK5 GLB1 GLG1 GLIPR1 GLOD4 GLRX5 GLUL GM2A GMPPB GMPR GNA12 GNB5 GNE GNG11 GNL3L GNPAT GNPDA1 GNS GOLGA1 GOLGA8A GOLGA8B GOSR2 GP1BA GP6 GPHRB GPN2 GPR132 GPR146 GPRIN3 GPS2 GPSM1 GPX8 GRAP GRB14 GRINA GRIPAP1 GRK2 GRN GSDMB GSE1 GSPT1 GSTK1 GSTM1 GSTM2 GTF2E2 GTF3C2 GTF3C5 GTPBP3 GTPBP6 GUCA1B GUCY1A1 GYPB GYPC GYPE H1-0 H2AC11 H2AC20 H2BC11 H2BC21 H3C10 H3C14 H3C7 H4C15 HACD4 HAGH HAL HAPLN3 HAUS2 HBS1L HCFC1 HDAC7 HDHD5 HEATR1 HECTD2 HEG1 HELZ2 HEMGN HEMK2 HERC1 HERC3 HEXB HEXD HFE HGD HIF1A HINT3 HIPK2 HIPK3 HIVEP1 HIVEP2 HK3 HLA-F HM13 HMBOX1 HMGB2 HMGCR HMGN1 HMGXB4 HNRNPA1 HNRNPA2B1 HNRNPC HNRNPD HNRNPK HNRNPU HOPX HPCAL1 HPS1 HPS5 HSD17B11 HSD17B7 HSH2D HSP90B1 HSPA1B HSPA5 HSPA6 HSPBAP1 HSPE1 HTRA2 IARS2 ICA1 ICA1L IDS IFFO1 IFI44L IFIT1B IFIT2 IFIT3 IFITM1 IFNAR2 IFNGR2 IGF2BP2 IGF2R IGFBP7 IKBKB IL10 IL11RA IL13RA1 IL16 IL17RD IL18 IL1B IL27RA IL32 IL4R ILF3 ILKAP ING2 ING3 INO80D INO80E INSIG1 IP6K2 IPO9 IQCB1 IRAK1 IREB2 IRF1 IRF2 IRS2 IRX3 ISCU ISG20L2 ISY1 ITFG1 ITFG2 ITGA2B ITGAL ITGAM ITGB1 ITGB3 ITGB5 ITLN1 ITM2C JAK1 JAM3 JARID2 JMJD1C KAT2A KAT6A KATNIP KBTBD7 KCMF1 KCNH6 KCNJ10 KCNJ2 KCNK6 KCTD12 KCTD5 KDM2B KEL KHSRP KIAA0319L KIDINS220 KIF1B KIF2A KIF5B KIF5C KIFC3 KIR2DL4 KIR3DL2 KLF12 KLF13 KLF3 KLHL21 KLHL22 KLHL28 KLHL3 KLRF1 KMT2C KMT2E KRABD3 KRT1 KRT10 KRT72 LACTB LAMP1 LAMP2 LANCL1 LAPTM5 LAT2 LBH LBR LCK LCN2 LCOR LDLR LEF1 LEMD2 LEP LEPR LEPROT LGALS1 LGALS2 LHFPL2 LIG1 LILRB1 LILRB2 LIME1 LIMS1 LIPA LLPH LMF2 LMNA LMNB1 LONP1 LPAR2 LPAR5 LPGAT1 LPP LRBA LRCH3 LRPAP1 LRRC25 LRRC28 LRRC37B LRRC41 LRRC58 LRRC8C LRRCC1 LRRFIP1 LRRFIP2 LRRK2 LSS LTBP3 LTBR LUC7L LUC7L3 LY9 LYAR LYG1 LYRM7 LYSMD4 LYZ LZTR1 MAD2L1BP MAEA MAF MAFB MAFF MAGED1 MAGT1 MAN2C1 MANBA MANBAL MANSC1 MAP1LC3B MAP1S MAP2K1 MAP2K3 MAP2K4 MAP3K20 MAP4K4 MAPK8IP3 MAPRE2 MARCHF1 MARCHF7 MARCHF8 MARF1 MAT2A MAT2B MATR3 MAX MBD4 MBNL3 MBP MBTD1 MBTPS1 MCL1 MCM8 MCOLN2 MCUR1 MED1 MED12 MED13L MED22 MED28 MED29 MEF2A MEGF10 MEGF9 MEIS1 MEMO1 METTL17 METTL21A METTL3 MFGE8 MFSD11 MGAM MGLL MIA2 MICAL2 MIF MIGA1 MIGA2 MINDY1 MKLN1 MKNK1 MKRN1 MLLT10 MLLT6 MMD MMP23B MMP25 MOB1A MORC3 MORF4L1 MOSPD2 MPL MPP1 MPPE1 MRFAP1L1 MRI1 MRPL18 MRPL38 MRPL57 MRPS10 MRPS12 MRPS15 MRPS17 MRPS25 MS4A14 MSI2 MSL3 MTA1 MTA2 MTCH1 MTHFR MTHFS MTM1 MTMR10 MTMR12 MTMR14 MTO1 MTPAP MTPN MTX3 MUC6 MUL1 MUS81 MVP MXD3 MXD4 MXI1 MYADM MYC MYCBP2 MYH9 MYL4 MYL6 MYLIP MYLK MYO18A MYO3B MYOF MZF1 N4BP2 N4BP2L2 NAA15 NAALADL1 NABP1 NACA NADSYN1 NAP1L1 NAP1L4 NAPB NAXD NAXE NBN NBPF11 NBPF3 NCAPH2 NCEH1 NCF4 NCK2 NCLN NCOA1 NCOA3 NCOA6 NCOR1 NCSTN NDE1 NDST1 NDUFA12 NDUFA13 NDUFB11 NDUFB7 NDUFB8 NDUFS7 NDUFV1 NECAP2 NET1 NFATC2IP NFATC3 NFIA NFIB NFKBIA NFKBIB NFX1 NGLY1 NGRN NICN1 NIN NIPBL NISCH NKRF NLRC5 NLRP1 NLRP12 NLRP8 NME3 NNT NOAZFP NOD2 NOL10 NOL8 NOMO1 NOP56 NOSIP NOTCH1 NOTCH2 NPL NPRL2 NPTN NR2C1 NRBF2 NRGN NSD3 NSF NSMAF NSMF NSUN3 NSUN5 NT5C2 NT5C3A NT5DC1 NT5DC3 NTNG2 NUAK2 NUBPL NUDT1 NUDT16L1 NUDT21 NUDT3 NUP153 NUP43 NUP62 NUTF2 NXF1 NXPE3 OAS2 OCIAD1 ODAD4 ODC1 OFD1 OGA OGFRL1 OGT OPTN OR2AG1 OSBP2 OSBPL8 OSBPL9 OSCAR OSGIN2 OSTM1 OTULINL OVGP1 OXSR1 P2RY10 P4HTM PABPC1 PABPC1L PABPN1 PAFAH1B1 PAICS PAIP2 PAK2 PAM16 PAQR8 PARL PARP1 PARP10 PARP12 PARP4 PATE2 PATJ PATL2 PAXIP1 PBX3 PBX4 PCBP1 PCBP2 PCDHB9 PCDHGB6 PCED1A PCED1B PCNX1 PCSK5 PCSK7 PCYOX1L PDCD4 PDCD7 PDE4B PDE4C PDE5A PDE7A PDK3 PDLIM1 PDZD8 PDZK1IP1 PEAR1 PECAM1 PEDS1-UBE2V1 PELI1 PEPD PER2 PEX19 PEX6 PF4V1 PFKFB3 PFKP PGGHG PGK1 PGLS PGRMC1 PGS1 PHACTR2 PHAX PHF1 PHF20L1 PHF3 PHIP PHKA2 PHKB PHLDB1 PHYKPL PICALM PIGM PIGX PIK3CB PIK3R1 PILRB PIM3 PIP4K2A PIP4K2B PIP4P1 PISD PITPNM1 PKD1 PKD2 PKN2 PLA2G2D PLA2G4B PLAC8 PLAGL2 PLCG1 PLCL2 PLCXD1 PLD3 PLEK2 PLEKHA1 PLGLB1 PLIN2 PLIN5 PLXDC2 PLXNC1 PMEPA1 PML PNISR PNKD PNMA3 PNPLA6 PNPT1 POC1B POFUT1 POFUT2 POGLUT1 POGZ POLG POLM POLR1D POLR3E POLRMT POM121C POMT1 PPA2 PPBP PPDPF PPM1A PPM1B PPM1F PPM1K PPM1M PPP1R12C PPP1R14A PPP1R14B PPP1R3E PPP2R3A PPP2R5C PPP6R3 PRCP PRDM4 PRDM8 PRDX6 PREB PRF1 PRKAG2 PRKAR1A PRKCSH PRKDC PRKX PRMT1 PROS1 PRP4K PRPF3 PRPF40A PRPF6 PRPF8 PRRC2C PRRG4 PRSS33 PSAP PSD4 PSMB8 PSMB9 PSMD12 PSME4 PSMF1 PTAR1 PTBP3 PTEN PTGER4 PTGR2 PTGR3 PTGS1 PTK2 PTOV1 PTP4A2 PTPN11 PTPN12 PTPRA PTPRC PTPRCAP PTPRE PTPRO PTTG1 PTTG1IP PUM1 PURA PURB PVALB QRFPR RAB11A RAB12 RAB21 RAB22A RAB24 RAB2A RAB31 RAB37 RAB3IP RAB40C RAB43 RAB4A RABL2B RAD21 RAD23B RAD51 RAE1 RAP1GAP RAPGEF6 RARS2 RASAL3 RASGRP2 RASSF1 RASSF2 RASSF6 RASSF7 RAX2 RBBP4 RBBP6 RBM12B RBM25 RBM3 RBM33 RBM39 RBM5 RBM6 RBPMS2 RBSN RC3H2 RCC2 RELB REM2 REPIN1 RFC2 RFWD3 RFX1 RFX5 RGL2 RGS10 RGS12 RGS14 RGS18 RGS19 RGS2 RHBDL2 RHEB RHOQ RHOT1 RHOT2 RIC8A RILPL1 RINL RIOK3 RIT1 RLF RMI1 RNASE6 RNASEH1 RNF10 RNF11 RNF123 RNF125 RNF14 RNF145 RNF146 RNF166 RNF182 RNF213 RNF38 RNF44 RNPC3 RO60 ROCK1 ROPN1B RP2 RPA1 RPIA RPL11 RPL21 RPL22 RPL3 RPL31 RPL32 RPL36AL RPL37 RPL38 RPL7L1 RPLP0 RPRD2 RPS14 RPS15A RPS24 RPS29 RPS5 RPS6KA4 RPS6KA5 RPS6KB2 RRM1 RRM2B RRS1 RSRC1 RSU1 RTF1 RUFY1 RUNDC3A RXRB S100A10 S100A13 S100A6 S1PR1 S1PR4 SACK1F SAFB2 SAMD14 SAMD4B SAP18 SARAF SAT1 SAT2 SBF1 SCAF11 SCARB2 SCD SCGB1C1 SCPEP1 SCRN1 SDCBP SDF2 SDF2L1 SDHA SDHAF1 SDHAF2 SEC14L1 SEC31B SECISBP2 SECISBP2L SEL1L3 SELENOO SEMA3E SEMA4A SEMA6B SENP7 SEPTIN1 SEPTIN4 SEPTIN6 SEPTIN7 SERF2 SERINC3 SERINC5 SERPINB8 SERPINB9 SERPINE2 SERPING1 SERTAD2 SERTAD3 SESN3 SET SETD2 SETD6 SF1 SF3A1 SF3B1 SF3B5 SFI1 SFXN1 SFXN5 SGK1 SGSM2 SH3BGRL2 SH3KBP1 SHLD2 SHOC2 SHROOM4 SIAH1 SIDT2 SIN3A SIN3B SIRPA SIRPB1 SIRPG SIRT7 SKIC3 SKP2 SLC11A2 SLC12A6 SLC14A1 SLC16A12 SLC16A5 SLC20A1 SLC25A12 SLC25A20 SLC25A28 SLC25A29 SLC25A3 SLC25A51 SLC25A6 SLC26A11 SLC27A1 SLC2A1 SLC2A3 SLC30A7 SLC35A2 SLC35B2 SLC35E1 SLC36A4 SLC38A1 SLC38A5 SLC39A3 SLC3A2 SLC40A1 SLC44A1 SLC44A4 SLC45A4 SLC46A3 SLC4A5 SLC5A8 SLC71A1 SLC71A2 SLC7A1 SLC7A5 SLC8A3 SLC9A1 SLC9A4 SLCO3A1 SLCO4C1 SLFN11 SLFN13 SMARCB1 SMG1 SMN1 SMOX SMS SMU1 SMYD4 SNAP23 SNAP29 SNAPC1 SNAPC4 SNCA SNN SNRK SNRNP48 SNRNP70 SNRPA SNRPB SNX10 SNX20 SNX27 SNX29 SNX3 SOD2 SON SORL1 SORT1 SP110 SP140 SP4 SPACA6 SPATA13 SPC24 SPC25 SPECC1 SPEN SPHK2 SPICE1 SPIDR SPINT2 SPN SPRR1A SPRYD3 SPTA1 SPTAN1 SPTBN1 SPTLC1 SQOR SRF SRP14 SRP9 SRRD SRRM2 SRRT SRSF11 SRSF2 SRSF8 SS18 SS18L1 SSBP3 SSR2 SSR4 SSTR2 ST13 STAT1 STAT2 STAT3 STAT4 STAT5B STAU1 STIP1 STK26 STK36 STMN3 STOM STRADA STRADB STRIP2 STRN3 STX16 STX3 STX7 SUCLG2 SUGP2 SULF2 SULT1A1 SULT1A4 SUMO3 SUPT3H SUZ12 SVBP SWAP70 SYAP1 SYF2 SYNCRIP SYNE2 SYNJ2BP SYPL1 SYTL1 SYTL2 TAB1 TAB2 TACC1 TACC3 TAF1C TAF1L TAGAP TAGLN TARDBP TBC1D10B TBC1D10C TBC1D2B TBC1D3B TBC1D4 TCAF1 TCEA1 TCF12 TCF25 TCIRG1 TDG TDP1 TDRD1 TECPR1 TENT5A TENT5C TERF2IP TESC TFCP2 TFDP1 TFPI TGOLN2 THAP1 THAP11 THBS1 THBS3 THOC2 TIA1 TIMM22 TIPE2 TIRAP TLE5 TLN1 TLR7 TLR8 TM2D3 TM7SF3 TM9SF4 TMBIM1 TMCC3 TMEM106A TMEM120A TMEM131 TMEM131L TMEM156 TMEM158 TMEM167A TMEM17 TMEM170A TMEM181 TMEM203 TMEM41B TMEM43 TMEM45B TMEM50A TMEM50B TMEM62 TMEM63A TMEM69 TMEM80 TMEM87A TMOD1 TMUB1 TNC TNFAIP1 TNFAIP2 TNFAIP8 TNFRSF10B TNFRSF1B TNFRSF25 TNFSF13B TNFSF14 TNFSF15 TNFSF4 TNNC2 TNPO1 TNRC6A TNRC6B TNS3 TOB1 TOMM40L TOP1 TOP3A TP53INP1 TPM1 TPM2 TPP1 TPR TPRA1 TRA2A TRADD TRAF5 TRAK1 TRANK1 TRAP1 TRAPPC12 TRAPPC5 TREML1 TRIB2 TRIM10 TRIM13 TRIM22 TRIM25 TRIM38 TRIM44 TRIM46 TRIM5 TRIM56 TRIM58 TRIP11 TRIP12 TRMT13 TRMT2B TRRAP TSC22D1 TSC22D3 TSEN54 TSNAX TSPAN3 TSPAN32 TSPAN33 TSPAN5 TSPAN9 TSPOAP1 TTC13 TTC14 TTC17 TTC19 TTC31 TTC32 TTC38 TTF1 TTLL3 TUBA1C TUBB TUBB1 TUBGCP2 TUBGCP6 TUFM TULP4 TUT7 TVP23B TWSG1 TXK TXN TXNIP TXNRD1 TYK2 TYSND1 U2AF1 UBA52 UBASH3A UBASH3B UBE2D3 UBE2E3 UBE2F UBE2G1 UBE2H UBE2J2 UBE2O UBE2Q1 UBE2Z UBL4A UBLCP1 UBQLN1 UBR4 UBXN1 UBXN11 UBXN6 UCP2 UFM1 UGP2 UHMK1 UNC45A UNC93B1 UPB1 UPF2 UPK3BL1 UPRT UQCC1 UQCR10 USH1G USO1 USP1 USP11 USP15 USP3 USP32 USP33 USP34 USP38 USP48 USP49 USP7 USP9X UTRN UVSSA VAMP1 VAMP2 VAPA VARS1 VAV1 VCF1 VCL VCP VEGFB VKORC1 VMA22 VNN2 VPS13A VPS36 VPS41 VRK3 VWF WAC WASHC1 WASHC5 WBP11 WDFY2 WDFY3 WDR33 WDR47 WDR5 WDR55 WDR73 WDR74 WDR89 WLS WNK1 WRNIP1 WSB1 WTAP WWC3 WWP2 XK XPNPEP3 XPO1 XPO7 XRCC2 XTBD1 XYLT1 YBX1 YBX3 YDJC YIPF4 YIPF6 YJU2B YME1L1 YOD1 YRDC YWHAE YWHAH YWHAZ ZAP70 ZBED5 ZBTB16 ZBTB25 ZBTB40 ZBTB42 ZBTB43 ZBTB48 ZC3H12A ZC3H4 ZC3H7A ZDHHC11 ZDHHC6 ZDHHC8 ZEB2 ZFAND5 ZFAND6 ZFC3H1 ZFP36L2 ZFYVE16 ZFYVE21 ZMAT2 ZMAT3 ZMIZ1 ZMYND8 ZNF14 ZNF148 ZNF160 ZNF18 ZNF185 ZNF200 ZNF213 ZNF223 ZNF234 ZNF26 ZNF264 ZNF266 ZNF275 ZNF281 ZNF3 ZNF317 ZNF324 ZNF337 ZNF33A ZNF350 ZNF385D ZNF394 ZNF395 ZNF398 ZNF430 ZNF45 ZNF483 ZNF486 ZNF493 ZNF500 ZNF512 ZNF513 ZNF514 ZNF518B ZNF524 ZNF526 ZNF529 ZNF544 ZNF549 ZNF557 ZNF562 ZNF577 ZNF585A ZNF589 ZNF641 ZNF652 ZNF669 ZNF672 ZNF682 ZNF689 ZNF69 ZNF716 ZNF721 ZNF738 ZNF773 ZNF785 ZNF786 ZNF789 ZNF791 ZNF805 ZNF827 ZNF83 ZNF839 ZNF84 ZNF860 ZNF93 ZNHIT1 ZRANB1 ZRANB2 ZSCAN16 ZSCAN18 ZSWIM1 ZSWIM4 ZSWIM8 ZZEF1
Column: 13104_2017_2455_MOESM5_ESM.xlsx-c1-TargetID
Caption: In the modified protocol (Additional file **5**)  Additional file 5. Flowchart of the modified protocol. The modified protocol consists of three parts: (A) collecting blood, (B) processing stabilized blood, and (C) isolating RNA. The overview of the protocol is outlined in the first column (“Process”), and the reagents for each step is given in the second column (“Reagents”). The modified protocol is assembled from three kits: Tempus (blue), PAXgene (cerise), and mirVana (green); note that the reagents used from the Tempus kit are universal and can be replaced with equivalent reagents from other suppliers

Genes (981): ABCB9 ABCC4 ABCC5 ABL1 ABRAXAS1 ABTB1 ACAD11 ACLY ACO2 ACTB ACTG1 ACTR5 ACVR1 ADIPOR1 ADRA2C AFAP1 AFF4 AFMID AHCTF1 AHNAK AHR AIRE AKAP7 AKR1A1 AKR1D1 ALDH5A1 ALPP ALYREF AMD1 AMOTL2 AMY2A ANKFY1 ANKMY1 ANKRA2 ANKRD30B ANKRD36B ANKRD44 ANO6 ANP32A ANP32B AP1G1 AP2S1 AP3M2 AP4B1 APLP2 APOL2 APP ARHGAP21 ARHGAP27 ARHGAP30 ARHGAP4 ARHGEF1 ARID1A ARID4B ARID5B ARIH2 ARK2C ARL16 ARL4A ARMCX3 ARPC1B ARRDC5 ARSD ASAP2 ASB3 ASNS ATG10 ATG16L1 ATP1A1 ATP1B2 ATP2A2 ATP2B4 ATP5MC1 ATP9A BCL2 BCL2L1 BCL2L13 BICRA BIN3 BIRC3 BLOC1S6 BLZF1 BMP8B BNIP3L BNIPL BPGM BRD10 BRD8 BRWD3 BSDC1 BTF3 BTN3A1 BTN3A2 CA1 CA2 CABP5 CALM3 CANX CAPNS1 CAPS2 CARD16 CARD8 CATSPER2 CAVIN2 CBL CBX7 CCBE1 CCDC125 CCDC15 CCDC34 CCM2 CCND2 CCNI CCR6 CCR7 CCS CCT7 CCT8 CD163 CD33 CD44 CD68 CD79A CD79B CD93 CD96 CDAN1 CDC42SE2 CDK10 CDK2AP1 CDK5RAP1 CDK6 CDKN2D CDRT4 CDV3 CELF2 CEMIP2 CENATAC CEP350 CERK CFAP74 CHD7 CHPT1 CHRNA5 CHSY1 CIAO1 CIRBP CIRSR CLCN3 CLDN15 CLEC1B CLK3 CLSTN1 CMKLR2 CMTR1 COLQ COQ10B CORO1C COX19 CPD CPSF4 CRCP CREB1 CREB5 CREBBP CRYGS CRYZL1 CSDE1 CSF2RA CSGALNACT2 CTDSPL CTSA CTSK CTTN CUTA CWF19L1 CXCL5 CXCR4 CYB561D1 CYB5R3 CYBB CYC1 D2HGDH DAB2 DAD1 DAPP1 DAXX DCAF11 DCAF6 DCLRE1C DCUN1D1 DDIT3 DDT DDX17 DDX39A DDX47 DDX51 DDX60L DENND2D DENND3 DENR DFFB DGKQ DHRS12 DHRSX DHX9 DIAPH1 DIDO1 DISC1 DMC1 DNAH6 DNAJB6 DNAJC30 DNAJC4 DNM3 DOP1B DPH2 DSC2 DTWD2 DTX3L DUSP18 DUSP19 DYNC1H1 DYNC1LI2 DYNLRB1 DYRK1A ECHDC2 ECI2 EID2B EIF2AK1 EIF2AK4 EIF2B4 EIF2S3 EIF3B EIF3L EIF4G2 EIF5B EMC3 ENC1 ENHO ENOSF1 EPB41 EPB41L3 EPG5 EPM2AIP1 ERAP2 ERGIC1 ERP29 ERP44 ESAM ETFB EVI5 EWSR1 EXO5 EXOC4 EXOSC1 F11R F13A1 F2R F2RL1 F5 FAM111A FAM156A FAM76B FANCD2 FANCE FARSB FASN FBN2 FBXL5 FBXO7 FBXW11 FCAR FCGR3A FCRL3 FGD2 FGL1 FKBP11 FKBP14 FKTN FLNA FLNB FMC1 FNBP4 FNDC3B FOXK1 FOXO3 FOXRED1 FPR2 FRMD3 FUT6 FYB1 FYN GABPB2 GADD45A GALK2 GALNT3 GATA2 GCLM GCSAM GDPD1 GGA1 GIMAP4 GIMAP5 GJC1 GLG1 GLRX5 GNA13 GNAI3 GNG11 GNL3L GNLY GNPTG GP1BA GPBP1 GPHRB GPN2 GRAP GRB14 GRIPAP1 GSDMA GSDMB GSE1 GSPT1 GSTM1 GTPBP6 H4C3 HACD4 HARS1 HAUS2 HBZ HCFC1 HCST HDC HDHD5 HECTD2 HEMGN HEMK2 HERC1 HEXB HIPK2 HK3 HLA-DMB HM13 HMBOX1 HMGCR HMGN4 HNRNPAB HNRNPU HNRNPUL1 HSCB HSD17B7 HSP90AB1 HSPA1B HSPBAP1 HTRA2 ICA1 ICA1L IFFO1 IFI44L IFIT1B IGF2BP2 IGF2R IKZF1 IL10 IL11RA IL17RD IL18 IL32 IL4R ING2 IPO9 IQCN IQGAP2 IRS2 IRX1 ISCU ISG20L2 ISY1 ITFG2 ITGA2B ITGAM ITGB3 ITGB5 ITPA JAK1 JARID2 KANSL3 KAT2A KATNIP KCNH6 KCTD6 KHDC4 KIAA0408 KIDINS220 KIF1B KIF2A KIR2DS5 KLF13 KLHL27 KLHL28 KLHL3 KMT2C KMT2E KMT5B LACTB LAMTOR5 LCK LDAF1 LEMD2 LEP LEPR LETMD1 LGALS1 LGALS3BP LIG1 LILRB1 LILRB3 LIME1 LIMS1 LIN52 LLPH LMNB1 LMOD3 LOC728743 LPXN LRBA LRRC8D LRRCC1 LRRFIP1 LUC7L LY9 LYSMD4 MACROH2A1 MAEA MAF MAF1 MAFF MAGT1 MAP1A MAP3K20 MARCHF8 MARF1 MAT2A MAX MBD4 MBNL3 MBTD1 MBTPS1 MCM3 MCM8 MCUR1 MED1 MEGF9 METTL21A MFSD11 MFSD6 MGLL MGST3 MIA3 MICAL2 MIF MIGA1 MINDY1 MKNK1 MLKL MMD MMS19 MPL MPPE1 MRI1 MRPL43 MRPL52 MRPL57 MRPS10 MRPS12 MRPS25 MSH3 MTMR10 MTMR12 MTMR14 MTPN MUS81 MXD3 MXI1 MYCBP2 MYH9 MYL6 MYLK MYO3B MYOF MZF1 N4BP2 NAALADL1 NACA NAP1L1 NAT9 NAXD NBPF10 NBPF20 NBPF8 NCF1 NCK2 NCOA6 NCOR1 NCOR2 NDUFA13 NDUFAF7 NDUFB6 NDUFB7 NDUFB8 NDUFB9 NDUFS3 NDUFS8 NEDD9 NEMF NFATC1 NFATC2IP NFATC3 NFKBIZ NFX1 NGRN NHP2 NIN NIPBL NLRC4 NLRP8 NME2 NME3 NOD2 NOL12 NOMO1 NOSIP NOTCH1 NOTCH2 NPRL2 NPTN NR2C1 NSD3 NSMF NT5C NT5C3A NUAK2 NUBPL NUCKS1 NUDT1 NUDT3 NUMB NUP43 NUP62 NXF1 OAS2 OCIAD1 ODAD4 ODC1 OGFRL1 OGT OPA1 OR2AG1 ORC6 OXSR1 OXTR PABPC1L PACSIN2 PAQR8 PARP12 PARVB PATE2 PATJ PCBD1 PCDHB9 PCLAF PCYOX1 PDCD4 PDCD7 PDE4B PDE4C PDE5A PDE7A PDZD8 PEAR1 PEDS1-UBE2V1 PELI1 PELI2 PER2 PGK1 PGRMC1 PGS1 PHACTR2 PHAX PHF13 PHF3 PHKB PICALM PIGM PIGX PIK3R1 PIN1 PIP4K2A PIP4K2B PITPNC1 PKP4 PLA2G2D PLAC8 PLCL2 PLEC PLGLB1 PLIN5 PLXNB2 PNMA3 PNPT1 POFUT1 POGZ POLR2A POLR2G POLR2J2 POM121C POMGNT1 POTEM PPA2 PPBP PPID PPM1B PPM1F PPM1K PPP1R3B PPP2R3A PPP3CC PPP3R1 PPP4R3A PPP6R3 PRDX6 PREB PRIM2 PRKAG2 PRPF3 PRPF8 PRRC2C PRRG4 PSMB4 PSMB5 PSMB7 PSMB9 PSMC4 PSMD12 PSMD4 PSME4 PSMF1 PTBP3 PTEN PTGR2 PTGS1 PTGS2 PTK2 PTP4A2 PTPN12 PVRIG QRFPR RAB11A RAB12 RAB22A RAB24 RAB3IP RAB5C RAB6A RAD51 RALGDS RASSF1 RASSF5 RASSF6 RASSF7 RAX2 RBBP4 RBBP6 RBM12 RBM12B RBM14 RBM15B RBM3 RBM33 RBM47 RBM5 RBMS1 RCSD1 REM2 RFX5 RGS10 RGS18 RGS2 RHBDD1 RHBDL2 RIC8B RILPL2 RINL RIOK3 RIT1 RNF182 RNF213 RNMT ROCK2 ROPN1B RPL11 RPL19 RPL32 RPL36AL RPL7L1 RPP21 RPRD2 RPS14 RPS15A RPS5 RRBP1 RRM1 RSU1 S100PBP SAP18 SDHAF1 SEC14L1 SEC31B SECISBP2 SELPLG SEMA3E SEPTIN6 SERINC3 SERINC5 SERPINA1 SERTAD2 SESN3 SETD1B SETD2 SGSM2 SH3BGRL2 SHARPIN SHOC2 SHROOM4 SLA SLAMF6 SLC16A12 SLC1A5 SLC20A1 SLC22A4 SLC25A20 SLC25A28 SLC25A51 SLC35E1 SLC40A1 SLC44A4 SLC4A5 SLC5A8 SLC7A1 SLC7A6 SLC8B1 SLC9A4 SLFN11 SLFN13 SMARCA2 SMARCA4 SMCHD1 SMN1 SMS SNAPC1 SNCA SNRNP70 SNTB1 SNX15 SNX29 SON SORL1 SPARC SPC24 SPC25 SPEN SPG21 SPG7 SPIDR SPINT3 SPOCK2 SPTA1 SPTBN1 SPTLC1 SRSF5 SS18 SSTR2 ST13 ST3GAL5 ST8SIA4 STAU1 STMN3 STOML2 STRIP2 STT3A STUB1 STX16 SUGP1 SULF2 SULT1A1 SVIL SYAP1 SYNE2 SYNJ2BP SYTL4 SYVN1 TAF4 TAF8 TAGAP TAGLN TAL1 TARBP1 TARDBP TBC1D10C TBL1XR1 TCAF1 TCEAL3 TDP1 TDRD1 TENT5C TERF1 TERF2IP TESPA1 TFCP2 TGOLN2 THBS1 THOC2 TIMM22 TLE5 TLR10 TMEM106A TMEM138 TMEM156 TMEM17 TMEM218 TMEM50B TMEM80 TMOD1 TNC TNFRSF10B TNFRSF25 TNFSF14 TNFSF15 TNRC6A TP53BP2 TP53INP1 TPM1 TPM3 TPP1 TRA2A TRAF5 TRAK1 TRIM13 TRIM25 TRIM56 TRIM58 TRIP12 TRRAP TSC22D1 TSC22D3 TSPAN32 TSPAN5 TSPAN9 TSR1 TSTD1 TTC13 TTC19 TTC31 TTC4 TTLL3 TUBB TUBB1 TUG1 TULP4 TUT7 TXK TYSND1 UBASH3B UBE2D3 UBE2F UBE2H UBE2O UBL7 UBR4 UGP2 UIMC1 UNC119 UNKL UPF2 UPK3BL1 UQCC1 UQCR10 UQCR11 USF2 USP34 USP36 USP38 USP48 USP49 USP9X UXT VAMP1 VAPA VCAN VCF1 VCL VDAC1 VOPP1 VPS41 VWF WAC WDFY2 WDR1 WDR45B WDR59 WDR73 WDR74 WNK1 WSB1 XAF1 XK XPNPEP3 XRCC2 XTBD1 YARS2 YBX1 YIPF6 YJU2B YME1L1 YRDC ZBTB16 ZBTB40 ZC3H4 ZC3H7A ZDHHC8 ZFAND5 ZFHX3 ZFP14 ZMAT2 ZMAT3 ZMIZ1 ZMYM6 ZNF14 ZNF160 ZNF223 ZNF263 ZNF266 ZNF320 ZNF324 ZNF337 ZNF394 ZNF398 ZNF430 ZNF451 ZNF483 ZNF486 ZNF493 ZNF512 ZNF513 ZNF514 ZNF526 ZNF544 ZNF549 ZNF557 ZNF577 ZNF589 ZNF600 ZNF609 ZNF652 ZNF669 ZNF674 ZNF682 ZNF69 ZNF716 ZNF721 ZNF738 ZNF773 ZNF785 ZNF786 ZNF789 ZNF791 ZNF841 ZNF860 ZNF93 ZSCAN18
Column: 13104_2017_2455_MOESM5_ESM.xlsx-c2-TargetID

Paper: PMC5364635 (part 1 of 2)
